Paper: PMC7813544
Gene lists read by software from the paper's tables and supplementary files (Rummagene). Names were converted to human gene symbols, whatever the organism studied; row order is not kept.

Column: elife-63291-fig2-data3.xlsx-gProfiler-p-value
Caption: Source data file for gProfiler results (up-genes)
Genes (888): ABCE1, ABCF2, ABL1, ABRAXAS1, ABRAXAS2, ACP1, ACTA1, ACTG1, ACTL6A, ACTN1, ACTN4, ADCK5, ADRM1, AGFG1, AGO2, AGPAT5, AHI1, AHNAK, AIMP1, AIMP2, AK1, ALPL, AMFR, ANKRD13A, ANKRD13D, ANKRD37, ANP32B, ANP32E, AP2A1, AP2A2, AP2B1, AP2M1, AP3B1, AP3D1, APC, APEH, APLP2, APPBP2, ARGLU1, ARHGAP29, ARHGAP32, ARHGAP35, ARHGEF15, ARHGEF2, ARID1B, ASCC1, ASCC2, ASCC3, ASPSCR1, ATAD3A, ATM, ATP5F1A, ATP6V1A, ATXN1, ATXN3, AXIN1, AXIN2, B2M, BABAM1, BABAM2, BAG6, BARD1, BAX, BCAR1, BCL2, BCL2L11, BCL3, BCR, BECN1, BHMT, BID, BIRC3, BMAL1, BRAP, BRCA1, BRCC3, BRD8, BTBD1, BTBD2, CAMK1, CANX, CAPN15, CASP3, CASP8, CAV1, CBL, CBLB, CCAR1, CCDC14, CCDC92, CCNE1, CD79A, CD86, CDC27, CDC34, CDH1, CDH2, CDK1, CDKN1A, CDKN1B, CDKN2A, CEBPA, CEBPB, CFAP36, CFLAR, CHCHD6, CHUK, CISD3, CLOCK, CLPB, COPA, COPS2, COPS4, COPS5, COPS6, COPS7A, COTL1, COX11, CREBBP, CRLF2, CRLS1, CRY2, CSDE1, CSF1R, CSNK1E, CTNNA1, CTNNBIP1, CTNND1, CTTN, CUEDC1, CUL2, CUL3, CUL4A, CUL5, CXCL2, CYCS, CYLD, DAB1, DAP3, DARS1, DBT, DCX, DDI2, DDX1, DDX17, DDX39B, DDX46, DDX5, DDX56, DERL1, DES, DGKZ, DHX32, DIAPH2, DIMT1, DLAT, DLG3, DLG4, DLGAP1, DMAP1, DMRT2, DNAJC21, DNM2, DNMT1, DOCK2, DROSHA, DST, DTYMK, DUSP1, DUT, EBP, EED, EEF1A2, EEF1D, EEF1G, EGFR, EGR2, EIF2S1, EIF2S2, EIF3C, EIF3L, EIF4A1, EIF4EBP1, ELF5, ELOC, ENO1, EP300, EP400, EPC1, EPC2, EPN1, EPN2, EPRS1, ERCC1, ERCC2, ERCC4, ERCC5, ERCC6, ESR1, ESRRA, ETV6, EZH2, EZR, FAF1, FAF2, FANCD2, FANCI, FAR1, FARSA, FBXL3, FBXO31, FBXO32, FCGR2B, FCHO1, FCHO2, FILIP1, FLII, FLNA, FLNB, FMR1, FOS, FOXO3, FOXP3, FYN, FYRD1, GABARAPL2, GATA4, GATA6, GCDH, GCH1, GGA1, GGA3, GIPC1, GJA1, GLI2, GLI3, GNB1, GNL3, GNL3L, GPC4, GPHN, GPS1, GRIN1, GRIN2B, GRIP1, GSC, GSK3B, GTF2E1, GTF2E2, GTF2H1, GTF2H3, GTF2H4, GTPBP4, H2AC20, H4C14, HAP1, HDAC1, HDAC2, HDAC5, HDAC6, HDLBP, HDX, HECTD1, HECTD4, HERC1, HERC2, HERC4, HGS, HIF1A, HIP1, HMGB2, HNF1B, HNRNPD, HNRNPF, HNRNPH2, HNRNPM, HNRNPU, HNRNPUL1, HSD17B12, HSP90AA1, HSP90AB1, HSPA1B, HSPA2, HSPA5, HSPA8, HSPA9, HSPB1, HSPD1, HSPE1, HTT, HUWE1, IARS1, IBTK, IDH2, IDO1, IFNGR1, IGF1R, IKBKB, IKBKE, IKBKG, IL12RB2, IL3RA, IL6ST, ING3, INPP5D, INVS, IPO9, IQCB1, IQGAP1, IRAK1, IRF5, IRF8, IRS4, ISG15, ITCH, ITGA5, ITPR1, ITPR3, ITSN1, ITSN2, JUN, JUNB, KCNMA1, KEAP1, KHNYN, KIF15, KIF1A, KIF3B, KIFAP3, KIT, KLHDC10, KLHDC2, KLHL2, KRT8, LACTB, LAMA1, LCK, LEF1, LIMA1, LIMS1, LIPC, LLGL1, LLGL2, LMO2, LMTK2, LNX1, LPXN, LRP2, LRRFIP2, LRRK2, LSM14A, LTBP1, LUC7L, LUC7L2, LUC7L3, LYN, MAD2L1, MAFA, MAP1LC3A, MAP3K2, MAP3K7, MAPKAPK2, MAPT, MBTD1, MC4R, MCL1, MCM5, MDM2, MDM4, MEAF6, MIB2, MITF, MKS1, MLEC, MME, MNAT1, MOB4, MORC3, MORF4L1, MORF4L2, MPL, MRGBP, MRPL11, MRPL12, MRPL15, MRPL2, MRPL22, MRPL23, MRPL28, MRPL38, MRPL41, MRPL43, MRPL47, MRPL49, MRPL58, MRPS21, MRPS22, MRPS26, MRPS27, MRPS7, MRPS9, MSX2, MT3, MTDH, MYBBP1A, MYCBP, MYCN, MYD88, MYH3, MYL12B, MYO1E, MYO1F, MYO5A, MYO9B, MYOD1, MYOG, MYSM1, N4BP1, NANOG, NARS1, NBR1, NCKIPSD, NCSTN, NDE1, NEURL2, NEURL4, NF2, NFATC1, NFE2, NFE2L2, NFKBIA, NGFR, NGLY1, NIFK, NIPSNAP1, NKX2-5, NLRX1, NONO, NOP56, NOS2, NOTCH1, NPHP1, NPHP4, NPHS2, NPLOC4, NPM1, NR1I3, NR3C2, NR5A1, NSFL1C, NSUN2, NTRK1, NTRK2, NUB1, NUCLEOLIN, NUMB, NVL, OAS3, OASL, OGT, OLA1, OTUB1, OTUD4, OTUD5, OTUD7B, OTULIN, OTX2, PABPC1, PABPC4, PABPC5, PALLD, PALM2AKAP2, PARP1, PATJ, PATZ1, PAX3, PAX6, PCMTD1, PCMTD2, PCNA, PCNT, PCP2, PDCD6IP, PDE12, PDGFRB, PDP2, PDPK1, PEG3, PELI1, PELI3, PER1, PER2, PER3, PFN1, PFN2, PIAS4, PIK3C2B, PIK3R1, PIN1, PITX2, PKD1, PKD2, PKLR, PKM, PKNOX1, PLA2G4A, PLAA, PLD6, PLEC, PLRG1, PML, POLI, POLK, POLR1A, POU5F1, PPARG, PPM1B, PRKCI, PRKCSH, PRKN, PRLR, PRMT1, PROM1, PROP1, PSEN1, PSMA1, PSMA2, PSMA6, PSMA7, PSMB3, PSMB4, PSMB5, PSMC1, PSMC2, PSMC3, PSMC5, PSMC6, PSMD1, PSMD10, PSMD11, PSMD13, PSMD14, PSMD2, PSMD3, PSMD4, PSMD5, PSMD6, PSMD7, PSMG2, PTCD3, PTEN, PTGES3, PTGS2, PTPN1, PTPRF, PTPRQ, PXN, PYCR3, RAB5C, RABEP1, RABEP2, RABGEF1, RAC2, RACK1, RAD18, RAD23A, RAD23B, RANGAP1, RAPGEF1, RARA, RARS1, RBCK1, RECQL, RELA, REV1, RFC1, RGS19, RIOK3, RIPK1, RIPK2, RLIM, RMI1, RNF111, RNF115, RNF123, RNF126, RNF138, RNF168, RNF181, RNF185, RNF2, RNF213, RNF216, RNF220, RNF31, RNH1, RPGRIP1L, RPL10, RPL10A, RPL11, RPL12, RPL13, RPL13A, RPL14, RPL15, RPL17, RPL18, RPL18A, RPL19, RPL21, RPL22, RPL23, RPL27, RPL27A, RPL28, RPL3, RPL30, RPL32, RPL34, RPL35, RPL35A, RPL36A, RPL38, RPL4, RPL5, RPL6, RPL7, RPL7A, RPL8, RPLP0, RPLP1, RPLP2, RPS11, RPS14, RPS17, RPS18, RPS2, RPS23, RPS25, RPS27, RPS27L, RPS3, RPS4X, RPS6KB1, RPS8, RPS9, RRBP1, RRM1, RRP12, RUNX2, RUVBL1, RUVBL2, S100A10, S1PR1, SAMM50, SAP18, SART3, SCCPDH, SCNN1B, SCNN1G, SCPEP1, SDCBP, SDF2L1, SERBP1, SERPINE2, SET, SETDB1, SETX, SF3B1, SFPQ, SGPL1, SGTA, SH3GL2, SHANK3, SHARPIN, SHC1, SHCBP1, SIN3B, SIRT1, SKI, SKIL, SLC12A3, SLC25A3, SLC25A31, SLC25A5, SLC2A4, SLC38A2, SLC7A5, SLMAP, SLX4, SMAD1, SMAD2, SMAD3, SMARCA4, SMURF1, SNAP25, SNCA, SNCAIP, SND1, SNF8, SNX27, SOCS1, SOCS3, SOCS5, SOD1, SOS1, SOX2, SPATA2, SPRTN, SPTAN1, SPTBN1, SQSTM1, SRC, SRP14, SRP68, SRP72, SRP9, SRRM1, SRSF1, SRSF3, SRSF6, SSB, STAM, STAM2, STAT1, STAT2, STAT3, STAT5A, STAT5B, STK38, STON2, STRN4, STX1A, SUN2, SYK, SYNCRIP, SYNGAP1, SYNJ1, TAB1, TAB2, TAB3, TAL1, TARDBP, TAX1BP1, TAX1BP3, TBC1D15, TBK1, TBL3, TBX5, TBX6, TCF3, TCF4, TCF7L1, TCF7L2, TCOF1, TCP1, TDP2, TEFM, TERT, TIMELESS, TIMM13, TIMM17B, TIMM8B, TLR4, TMCO1, TMEM160, TMF1, TNF, TNFAIP3, TNIP1, TNK2, TNKS, TOLLIP, TOM1, TOM1L1, TOM1L2, TONSL, TOPORS, TP53, TPM1, TPR, TRAF2, TRAF3, TRAF4, TRAF6, TRIM25, TRIM28, TRIM32, TRIM71, TRIP12, TRIP4, TRRAP, TSG101, TUBA1A, TUBA1B, TUBB, TUBB2B, TUBB3, UBA6, UBAC1, UBAC2, UBAP1, UBASH3B, UBE2D3, UBE2G1, UBE2I, UBE2K, UBE2N, UBE3A, UBE3C, UBE4B, UBFD1, UBL7, UBR4, UBR5, UBXN1, UBXN2A, UBXN2B, UBXN6, UBXN7, UCHL1, UCHL3, UCHL5, UFD1, UIMC1, ULK1, UNK, UQCRH, URGCP, USF1, USP11, USP12, USP13, USP14, USP15, USP16, USP19, USP2, USP24, USP25, USP3, USP32, USP34, USP37, USP38, USP4, USP40, USP44, USP46, USP47, USP48, USP5, USP7, USP8, USP9X, VAMP2, VCF1, VCP, VCPIP1, VEGFA, VIM, VPS36, VPS37A, VPS72, WDR45B, WRNIP1, XIAP, XPNPEP3, XRCC6, YBX1, YBX2, YBX3, YEATS4, YES1, ZAP70, ZBTB33, ZC3HAV1, ZC3HAV1L, ZCCHC10, ZFAND2A, ZFAND5, ZFAND6, ZFYVE19, ZFYVE9, ZNRD2, ZRANB1, ZRANB3, ZUP1
